Source: Rummagene, which extracts columns of genes from supplementary tables. Genes are given as human symbols even where the study used another organism, and not in the table's order.

Genes (39): GPR34 PLBD2 CD81 STAB1 SLC31A1 CLCN7 CD52 RGL1 TNFSF12 LIMD2 STK17B MS4A4A APOC1 FAM20C FCGR1A MMP9 TGFBI IDH1 TSPAN4 HLA-DOA SLAMF8 LGALS3 SCPEP1 CAPG SLC15A3 SMPDL3A CD209 MITF DNASE2 ACE AKR1A1 SLCO2B1 MARCKSL1 GM2A CD59 CD14 CALU CD68 TIMP2
Column: CTM2-16-e70604-s001.pdf-2-Unnamed_0

Genes (39): UNC93B1 SDS OLFML3 RAB13 SCARB2 ABCG1 CD163 MPP1 SLC25A37 LGALS3BP PMP22 PEPD S100A13 PLXND1 MGST3 NCEH1 GCHFR FRMD4A C1QA CD9 DAB2 PRDX1 FABP3 NTAN1 CD84 LHFPL2 RENBP AKR1B1 TMEM51 SIGLEC1 MFSD1 FAM20A KCNMA1 C3AR1 IFI6 SDC3 VCAN BMP2K LGMN
Column: CTM2-16-e70604-s001.pdf-2-Unnamed_1

Genes (39): FCGRT MFSD12 HEXB ENPP2 LTB TFRC SCCPDH CTSD MERTK TFPT ASAH1 SCD CMKLR1 TNFSF13 TREM2 EHD1 LILRB5 COMT CD276 CSF1R C1QB TSC22D1 LPAR6 GLMP IL18BP NUPR1 VSIG4 TCN2 FUCA2 FMNL2 ARHGAP18 SERPINB9 PLA2G15 A2M NPL CTSL SDC2 HMOX1 SPRED1
Column: CTM2-16-e70604-s001.pdf-2-Unnamed_2

Genes (39): RARRES1 GPX3 ATP6V0A1 CTSA MS4A6A VAT1 MSR1 RNF130 PRXL2A GPNMB CD55 ADAP2 AP2A2 SLC40A1 HSD17B14 CD4 RHOF MS4A7 CORO1A PLA2G7 GBA1 ST14 BCAP31 PCBD1 AP1B1 HSD3B7 TRPM2 CTSC GASK1B TMEM176A FPR3 HNMT PLTP LRP1 ATP6AP1 LYST MAF ABCC3 UQCC5
Column: CTM2-16-e70604-s001.pdf-2-Unnamed_3

Genes (40): SLC68A1 MATK CSTB NAMPT EPAS1 SELENOP ATP2B1 DOP1B CA11 SGSH S100A9 CNN2 SLC2A3 TMEM150A SUCNR1 EREG RMDN3 BTG1 PNPO PI4K2A EEPD1 SLC17A5 TMIGD3 RHBDD3 TMEM86A RHOBTB3 CCDC106 ANG KIF2A SLC66A1 OSBPL1A ISG20 WIPI1 MALT1 TPCN1 LILRA2 ITGB5 SMIM30 FLVCR2 RBP1
Column: CTM2-16-e70604-s001.pdf-3-LINC01094

Genes (42): F13A1 ARPIN METTL9 FMN1 PPA1 TRIP6 SPR NPC1 SLC35F6 PROCR SELENON PTGR1 TRAF3IP3 TMEM144 IGF1 RPL17 SOX4 STK17A APOC2 PELI1 TCEAL1 PCK2 CLEC11A IGFBP4 IFITM2 ABCC5 SERINC2 DDIT4 CLDN7 SLC37A4 RAB42 CXCR4 DAPP1 IL1RN PTGS2 AGO2 MINK1 ADAMTSL4 CHD1 RPL7 MGAT5 MARVELD1
Column: CTM2-16-e70604-s001.pdf-3-SORBS3

Genes (42): IDO1 B3GNT7 GADD45G LPL GSTM4 ANKH SREBF1 MPND TCEAL3 PLOD1 RAB11FIP1 ADA2 SLC29A3 SLC26A11 BHLHE41 ACVRL1 G0S2 CLIP4 R3HDM4 HS3ST1 JARID2 HAGHL RASAL2 GCA SLC27A1 P2RY11 RRAGD RPL21 CEBPA PSIP1 HAMP PMAIP1 SAMSN1 TLR7 SIGLEC12 NLRP3 ARMCX1 C3 CHID1 ARHGEF10L PRKCB TMEM53
Column: CTM2-16-e70604-s001.pdf-3-SELENOP

Genes (41): SNX24 S1PR2 FN1 TGM2 LSS LDLRAD4 SLC2A8 ADCY3 TSPAN15 MRAS PKIB IL1B CHI3L1 CTNS MAPK13 TNFRSF21 FXYD6 TBC1D2 BCL2A1 PTPRO FECH RPL36A ADORA3 RPL34 SYAP1 SMCHD1 NAGLU INF2 TMEM63A PPIC TCEAL9 LTC4S WWP1 APPL2 UAP1L1 CCL13 BLNK PDLIM4 LACC1 CHCHD6 EVA1B
Column: CTM2-16-e70604-s001.pdf-3-SCARB1

Genes (43): GCLC TREM1 APOL4 PLEKHM2 LSP1 SLC11A2 TIMP1 TMEM138 TNS1 SLC2A5 PDCD1LG2 ANKRD9 ECM1 IFITM10 WDR81 CSTA ACAP1 GMPR SOCS3 FERRY3 SLC37A2 STK4 PDPN EPHB2 PRXL2B POU2F2 SGPP1 UNC5B PTTG1 JOSD1 RUNX3 GATM GRAMD4 SLC39A11 FTL LYSET RAC2 FAM107B ME1 RCAN1 SLC36A1 S100A8 RBMS2
Column: CTM2-16-e70604-s001.pdf-3-CYB5R1

Genes (43): NFAT5 ATP13A2 TES FPR1 AIFM2 AP1S2 ETV3 DUSP5 TRAF1 ALDH1A1 HOMER3 SLC23A2 SLC12A5 SPARC TMEM255B SERPINB1 BEX3 GAS6 SLC67A1 MRC2 HSBP1L1 SASH1 PDK4 SLC38A7 RASSF5 CD163L1 HMGB2 CD69 NLN CD300E CDC42BPB RPP25 DHRS3 ANXA6 VEGFB PPIF TRIB1 SLC29A1 ETV5 PDE4B LILRA5 GBGT1 LXN
Column: CTM2-16-e70604-s001.pdf-3-EDEM2

Genes (6): IL32 TNFAIP6 LRRK2 CCL3L1 CPD OXSR1
Column: CTM2-16-e70604-s001.pdf-4-STXBP2

Genes (6): NKG7 PLEK ACSL1 DDX60L MBOAT7 IL1R2
Column: CTM2-16-e70604-s001.pdf-4-CXCL8

Genes (5): ARL5B AQP9 BATF OSM C19orf38
Column: CTM2-16-e70604-s001.pdf-4-RYBP

Genes (5): PHF20L1 HLA-DQB2 S100B BASP1 CSF3R
Column: CTM2-16-e70604-s001.pdf-4-THBS1

Genes (40): FGD5 CHEK2 BAG5 AQR CD9 DENND3 EEIG2 CLIP2 FRMD4B DOK3 ACOT11 NDUFAF8 DLG4 CCL23 CENPM ARMC7 CTSF ID3 CYRIB GALNT6 CD209 AMPD3 EIF4EBP1 HLA-DMA ATP7A EPN1 CRYL1 GIT1 CAPZB IL1RN COG2 ADORA3 GPR82 HRH2 ANKS1A CALHM2 FCF1 BMI1 HAAO A2M
Column: CTM2-16-e70604-s001.pdf-5-ETV5_regulon

Genes (40): DENND4B FCGBP CIAO2A C1QB BRCA1 EIF5A2 ANAPC11 ACVRL1 GAPVD1 ARPC3 CHUK FAM120B AP1B1 FTL HLTF HAGHL DNAJC11 BANF1 CYB561D2 FHAD1 COG4 CARD8 CALR CLTA IDH1 CENPP AGPAT2 ATP8B4 HS3ST1 DUSP28 ARAP1 CD276 CCNA2 CSE1L GLRX CD93 ABCC3 GPR84 ERAP1 IMPA1
Column: CTM2-16-e70604-s001.pdf-5-Unnamed_0

Genes (40): GBA1 HAVCR2 FUCA2 AIF1 ARFGEF2 HMBS DNAJC13 ANG CAMK1 INPPL1 DVL3 ADA C1QC CDC16 AXL IGFBP4 BUD13 ARV1 AP2A2 CBLL1 GPX1 ERLIN2 CIZ1 CSGALNACT2 CENPQ NIBAN2 HSBP1 BCAS3 FCGR3A COMT CCR1 ELAVL4 CLTC ABCD3 CYBB DENND4C CD300A FKBP15 FARSA GMEB1
Column: CTM2-16-e70604-s001.pdf-5-Unnamed_1

Genes (40): CEP120 AP2S1 HNMT GNPTG FEM1B FBXL17 B3GAT3 ABHD12 COPS7A CTNND1 C2 FAM13B CMIP ENG CD36 ANKH ASB8 ETV5 EDEM2 GFRA2 HSP90B1 CCDC71 CDKN2C G2E3 CD14 DNAL4 CANT1 HERC4 ARFIP1 BCL2L1 INSIG2 DHRS3 GSTM1 FERRY3 IGSF21 DAB2 FLT3LG CLDN7 AIMP2 ADAM9
Column: CTM2-16-e70604-s001.pdf-5-Unnamed_2

Genes (40): ABI3 GHRL ANKMY2 HEXA BCL2L11 EXOSC4 PRMT2IP GPR180 CTSB COX8A CD4 APEX2 C3AR1 CFLAR B3GNT7 IGSF6 ARHGAP4 EEPD1 CLEC11A ADAP2 ABRAXAS2 DICER1 HOMER3 CAPG CMKLR1 INTS1 HSPA14 FBXO45 CD180 CDKN3 GZF1 CCDC85B GABPB2 ATG4C DAPK1 EP400 FEM1C FLVCR2 DNMT1 AKR1A1
Column: CTM2-16-e70604-s001.pdf-5-Unnamed_3

Genes (40): H2AJ GPR34 IPO7 C6orf120 HPGDS IKBKE H1-2 APPL2 BLNK DCTN5 B4GALT7 ABR CENPB FCER1G DOCK4 ANKRD9 HYAL2 DLEU7 FERMT3 ADIPOR1 EGR3 CGRRF1 CCL2 FMNL3 CTSD EPHB2 PHAF1 CAPN10 GIPC1 CREB3L2 ATP2C1 FAM20C CLEC5A CD68 FADS1 ARHGDIB ALOX5AP GAL3ST4 CD200R1 CNDP2
Column: CTM2-16-e70604-s001.pdf-5-Unnamed_4

Genes (42): TGFBR1 PDLIM7 NACC1 PTPRO NSUN3 SLC35A2 PLA2G7 SH3RF1 LYN NDST1 PIGO SYVN1 PPIL1 MRPL27 QSER1 SLC9A9 PLXDC2 RCE1 ITPR2 KIF20B OPA1 TMED7 SDHB RFC5 RUFY2 TCF12 RAPGEF6 ST3GAL6 MIB2 LRRC25 RNF185 SLC40A1 LILRB5 SLC20A2 PTAFR MERTK KRT18 SPRED1 SERINC2 SIGLEC9 PAPOLG NFKBIE
Column: CTM2-16-e70604-s001.pdf-6-IQSEC2

Genes (43): SHCBP1 PTRH1 NAPG METTL2A LYRM7 STAB1 JAG1 TIMM8B LRRC8C SLC43A3 QSOX1 TCIRG1 PLEC LAMB2 OSBPL1A PDZD11 SIPA1 SPRY2 RNF19A RFWD3 RCSD1 NUDT14 SLC35A4 SMARCD2 SLC25A30 TAF1 PIGS SLC38A12 PRDM4 MRPL40 MCFD2 PAQR4 MICAL2 PTER KIF3B SERPINA1 SDSL NECAP1 RB1 RUNX1 NFKBIZ LIMK2 PLXNC1
Column: CTM2-16-e70604-s001.pdf-6-IRF5

Genes (43): SLC4A1AP NEU1 REEP4 PRPF4 RNF214 PIK3AP1 PFKFB4 SMC3 LRSAM1 RHOBTB3 PLEK2 PTGFRN MKNK1 SEC24C OSBPL2 MCOLN1 TIMP2 TEX264 SLC36A1 SIGLEC1 TMEM106A PARG LZIC MRPL47 S1PR2 SIRPA PLXND1 SERPINB6 JOSD2 PTTG1 KIFC1 SLC25A40 STMN1 LAPTM5 TBC1D10B SLC33A2 NBL1 SRCAP LLGL2 RAB31 RBMS2 NUDT16 NINJ2
Column: CTM2-16-e70604-s001.pdf-6-ITGA9

Genes (43): NEU3 SPG21 SLC29A1 SIGLEC10 NIP7 LTBR SLC7A7 OSTF1 REPS1 PARVB NCF4 RAB3IL1 SLC37A2 SCAMP2 NUDT19 PLEKHO2 TFE3 SLC12A5 PRR13 LPAR5 PIK3C2A KIFC3 PUS3 LZTR1 TMEM144 SERPINH1 SRF PTGR1 PHC2 RPF2 KCNK13 STX16 TLR1 RHOG RBPJ MRPL52 MMP14 LATS2 PMP22 MEA1 TBC1D16 MGAT4A SEMA4B
Column: CTM2-16-e70604-s001.pdf-6-ITGAV

Genes (43): RAC1 TM2D2 SLC16A3 LPCAT4 NRG1 LHFPL2 NDE1 TMEM150A PHKG2 MS4A4A SLC2A9 KLHDC3 KCTD12 PYCARD LTC4S MANF SSTR2 REV1 MED8 OLFML2B TBC1D8 NF2 PTGS1 STXBP5 MMP9 SPIN1 SIGLEC12 RCBTB1 SLC38A6 TFPT PSMC4 SEMA4C PLOD1 SLC7A8 RNASE4 PCK2 PNPLA6 MGAT5 RPP25 P4HB SF3B3 PKIB SCRN3
Column: CTM2-16-e70604-s001.pdf-6-ITGB5

Genes (43): PAK1IP1 LY86 PDIA6 PTPRJ PIGF SIGLEC7 TBC1D9B MGST3 RFC2 SEPTIN10 MEF2C RTN2 SGPP1 TMEM175 MYL9 NDRG3 RNASE6 PLA2G15 OLFML3 MAP7 SLC31A1 SLC1A4 LPXN SDC3 PLOD3 SLC8A1 RCBTB2 LIG4 NFE2L1 SLC39A13 TM9SF3 MPI TGFBI PYGL SPR PSMF1 SYK NRP1 RAD51AP1 KDELR2 KLHDC8B POLR3H ST14
Column: CTM2-16-e70604-s001.pdf-6-ITGB7

Genes (12): VMA21 UNC5B TMEM51 ZNF22 YWHAH WDFY4 TRIM25 ZNF618 UBXN8 TP53I13 TTYH3 TIPE2
Column: CTM2-16-e70604-s001.pdf-7-TMEM192

Genes (12): TNFRSF1A VPS25 ZBTB11 ZNF677 TWF1 TPD52L2 ZNF26 TRIM36 USP19 UCP2 TMEM60 GET1
Column: CTM2-16-e70604-s001.pdf-7-TMEM199

Genes (11): TMEM62 YIF1B TXNDC12 ZNF263 ZCCHC14 VPS37C UGDH TPI1 TNFSF13 TRPM2 UTP18
Column: CTM2-16-e70604-s001.pdf-7-TMEM219

Genes (11): TMEM86A VAMP3 ZGPAT TNPO3 TSPAN14 TYW1 TPM1 ZNF264 YIPF2 UGGT1 VPS41
Column: CTM2-16-e70604-s001.pdf-7-TMEM220

Genes (11): ZNF32 UBE4A VPS52 TMOD2 TSPAN31 VASH1 ZMYND11 YIPF5 ULK3 TOM1 TRAPPC9
Column: CTM2-16-e70604-s001.pdf-7-TMEM37

Genes (11): ZNF200 TOP3A ZNF410 TNF YKT6 UBXN2B ULK4 VCPIP1 TREM2 TTLL12 VPS54
Column: CTM2-16-e70604-s001.pdf-7-TMEM39A

Genes (12): SIGLEC1 FPR1 CCL3L3 HLA-A HLA-DPB1 CD44 IL16 PILRA CD8B CLEC2D ALCAM HLA-DQB1
Column: CTM2-16-e70604-s001.pdf-8-Unnamed_0

Genes (12): CCR1 KLRB1 HLA-B CXCL9 CD4 LILRB1 IFNG APP AXL CLEC2B HLA-DQA1 HLA-DRA
Column: CTM2-16-e70604-s001.pdf-8-Unnamed_1

Genes (12): PLXNB2 CXCL10 CXCR3 SPP1 HLA-DMA HLA-C MERTK ITGAX HLA-DRB1 IFNGR1 CD69 PTPRC
Column: CTM2-16-e70604-s001.pdf-8-Unnamed_2

Genes (11): CD6 CXCR6 SPN HLA-E HLA-DMB ICAM1 ANXA1 HAVCR2 CXCL13 IFNGR2 HLA-DRB5
Column: CTM2-16-e70604-s001.pdf-8-Unnamed_3

Paper: PMC12856236
